Gene lists read by software from the paper's tables and supplementary files (Rummagene). Names were converted to human gene symbols, whatever the organism studied; row order is not kept.

Genes (2024): A1BG, AAK1, AARS1, AASDH, ABCA1, ABCB8, ABHD12, ABHD18, ABHD2, ABHD6, ABI2, ABL2, ABLIM1, ABR, ACADVL, ACBD6, ACBD7, ACIN1, ACOT11, ACOT8, ACOX1, ACSBG1, ACSF3, ACSL3, ACSS2, ACTL6A, ACTL6B, ACTN4, ACYP2, ADAM10, ADAM17, ADAM22, ADAM23, ADARB2, ADCY2, ADCY6, ADD2, ADD3, ADGRB3, ADGRL3, ADIPOR2, ADK, ADNP, ADNP2, ADORA1, AEBP2, AFF4, AFMID, AGAP1, AGBL4, AGBL5, AGFG1, AGO3, AGTPBP1, AHCYL2, AHI1, AHNAK2, AIMP2, AJAP1, AK3, AK5, AKAP10, AKAP6, AKAP8L, AKAP9, AKIRIN1, AKT2, AKT3, ALDH1L1, ALDH2, ALS2, AMN1, AMZ1, AMZ2, ANAPC16, ANAPC5, ANAPC7, ANK2, ANK3, ANKDD1A, ANKH, ANKIB1, ANKMY2, ANKRD10, ANKRD11, ANKRD12, ANKRD13A, ANKRD13C, ANKRD13D, ANKRD17, ANKRD24, ANKRD26, ANKRD30BL, ANKRD36, ANKRD36C, ANKRD52, ANKRD9, ANKS1A, ANKS1B, ANLN, ANO5, ANXA9, AOPEP, AP1M1, AP2B1, AP3B2, AP3D1, AP4S1, AP5B1, APBA2, APBA3, APBB2, APC, APOL6, APOOL, APP, APPL2, AQP4, ARFGAP2, ARFGEF3, ARG2, ARHGAP21, ARHGAP23, ARHGAP26, ARHGAP32, ARHGAP39, ARHGAP44, ARHGAP5, ARHGEF11, ARHGEF12, ARHGEF4, ARID1A, ARID1B, ARID4B, ARIH1, ARIH2, ARK2N, ARL10, ARL15, ARL17B, ARL5A, ARMC9, ARMH4, ARNT, ARPC2, ARPP21, ARRB1, ARRDC1, ARRDC2, ARSA, ASAP1, ASB16, ASB3, ASIC2, ASXL1, ATCAY, ATE1, ATF2, ATG12, ATG4C, ATG7, ATIC, ATL1, ATL2, ATM, ATN1, ATP11A, ATP13A2, ATP13A4, ATP1A2, ATP1B3, ATP2A2, ATP2B1, ATP2B2, ATP5F1A, ATP6V0A1, ATP6V1A, ATP8A2, ATP8B2, ATP9A, ATP9B, ATRNL1, ATRX, ATXN1, ATXN10, ATXN2, ATXN3, AUTS2, AVIL, AVL9, B3GAT1, B4GALT5, BAALC, BACE1, BAIAP2, BAIAP2L2, BASP1, BAZ2A, BAZ2B, BBIP1, BBS2, BBS9, BCAS3, BCAS4, BCL2, BCL2L1, BCL2L2-PABPN1, BCOR, BDH1, BDP1, BICD1, BICRA, BICRAL, BIRC6, BLTP3B, BMPR1A, BNIP2, BPTF, BRAF, BRD10, BRF1, BRINP2, BRSK1, BRWD1, BTBD3, BTBD8, BTBD9, BTD, BTRC, C10orf90, C12orf76, C19orf12, C22orf23, C2orf80, C3orf38, CABP1, CACNA1A, CACNA1B, CACNA1C, CACNA2D1, CACNA2D3, CACNB2, CACNB4, CADM1, CADM2, CADPS, CADPS2, CALCOCO2, CAMK1D, CAMK2A, CAMK2G, CAMKK2, CAMSAP2, CAMTA1, CANX, CAPS2, CAPZA1, CARM1, CARMIL1, CASD1, CASP8, CATSPER2, CBFA2T2, CBFB, CBLN2, CBR4, CBX7, CBY1, CC2D2A, CCAR1, CCDC136, CCDC28A, CCDC3, CCDC66, CCDC88A, CCND3, CCNI, CCNQ, CCNY, CCSAP, CCSER1, CD22, CD46, CD70, CDC14B, CDC23, CDC25B, CDC27, CDC34, CDC42, CDC42BPA, CDC42BPB, CDC73, CDH10, CDH18, CDH20, CDH9, CDK10, CDK13, CDK17, CDK18, CDK19, CDKAL1, CDKL1, CDKL5, CDR2, CDS2, CEACAM19, CELF1, CELF2, CENATAC, CENPA, CENPC, CEP104, CEP126, CEP170, CEP350, CEP78, CEP89, CEP95, CERCAM, CERS4, CERS5, CES4A, CFAP36, CFAP46, CFAP92, CFDP1, CFLAR, CHADL, CHD2, CHD6, CHD9, CHFR, CHID1, CHKA, CHL1, CHM, CHMP6, CHRM3, CHST11, CHST12, CHST15, CHST6, CHTOP, CIAO1, CINP, CLASP1, CLASP2, CLEC16A, CLIP1, CLIP4, CLPB, CLSTN1, CLSTN3, CLU, CMIP, CNBP, CNN3, CNNM2, CNOT9, CNR1, CNRIP1, CNTN1, CNTNAP2, CNTNAP5, COBL, COG6, COG7, COL26A1, COL4A5, COL6A6, COMMD1, COP1, COPA, COPB2, COQ4, COX7A2, COX7B, CPEB3, CPEB4, CPLANE1, CPM, CPNE3, CPSF2, CPSF6, CPT1A, CPT1C, CRACDL, CREB5, CRLF3, CRTC1, CRTC3, CRYL1, CSAD, CSMD1, CSNK1A1, CSNK1D, CSPG5, CSPP1, CSRNP3, CSRP1, CSTF3, CSTPP1, CTDSPL2, CTNNA1, CTNNA2, CTNND2, CTSA, CTSB, CTSS, CTTN, CUL3, CUL5, CUL9, CWF19L2, CYB5D2, CYFIP2, CYP20A1, CYRIA, CYRIB, CYTH1, DAP3, DAPK1, DAZAP1, DCAF17, DCAF6, DCAKD, DCDC2B, DCLK1, DCLK2, DCPS, DCUN1D1, DDHD2, DDX17, DDX46, DDX52, DDX6, DEAF1, DELE1, DENND4C, DENND5A, DENND5B, DESI1, DGKG, DGKZ, DGLUCY, DHX30, DIDO1, DIP2B, DIP2C, DIPK1A, DIXDC1, DKK3, DLC1, DLG1, DLG2, DLGAP1, DLGAP2, DMTN, DNAAF5, DNAAF9, DNAJA1, DNAJB12, DNAJC5, DNAJC6, DNM1, DNM1L, DNM3, DNMT3A, DOCK1, DOCK3, DOCK4, DOCK5, DOCK7, DOCK9, DOP1A, DOP1B, DPH1, DPM1, DPP10, DPP6, DPY19L2, DPYD, DPYSL2, DRC8, DSCAM, DSCAML1, DST, DTNA, DTNB, DUSP19, DUSP26, DYNC1H1, DYNC1I1, DYNC1I2, DYNC1LI2, DYNC2H1, DYNC2I1, DYNLL1, DYRK1A, DZIP1, ECE1, ECHDC2, EDIL3, EEF1A2, EEF1D, EEIG1, EFCAB13, EFHD1, EFNA5, EFR3B, EFS, EIF2AK2, EIF2B1, EIF3D, EIF3K, EIF4G3, ELAVL3, ELF2, ELFN2, ELL2, ELMO1, ELMO2, ELN, ELP2, EMP2, EMSY, ENG, ENOSF1, ENOX1, ENPP4, ENSA, EPB41, EPB41L1, EPB41L2, EPC1, EPN2, EPS15, EPS15L1, ERBB4, ERBIN, ERC2, ERCC1, ERCC3, ERCC6L2, ERCC8, ERGIC1, ERI3, EVA1A, EWSR1, EXD3, EXOC6B, EXOSC10, EXOSC2, EXT1, EZR, FAABTP, FAIM2, FAM120B, FAM135A, FAM13B, FAM13C, FAM153A, FAM169A, FAM171A1, FAM184B, FAM185A, FAM193A, FAM20B, FAM20C, FAM219A, FAM221A, FANCL, FARP2, FARS2, FASTKD1, FBXL16, FBXL17, FBXL7, FBXO11, FBXO2, FBXO21, FBXO27, FBXO34, FBXO42, FBXO44, FCGBP, FCHO1, FCHSD2, FDFT1, FECH, FER, FEZ1, FGF12, FGF14, FGFR2, FKBP5, FLRT2, FLVCR1, FMN1, FMN2, FMNL2, FNBP1, FOCAD, FOXK1, FOXK2, FOXN2, FOXO1, FOXO3, FOXRED2, FRMD4A, FRMD5, FRMPD4, FRRS1L, FRYL, FSTL4, FUBP3, FUT9, FXR1, FYN, FZD3, G3BP1, G3BP2, GAB1, GAB2, GABARAPL1, GABARAPL2, GABPB1, GABPB2, GABRA2, GABRB1, GABRB2, GABRB3, GAK, GALC, GALNT11, GALNT17, GALNT18, GANAB, GANC, GAP43, GARNL3, GAS7, GATAD2B, GATD1, GDAP1, GDAP2, GEMIN6, GFAP, GFM2, GFOD1, GFPT1, GGA2, GGCX, GIGYF2, GINS2, GIPC1, GIPC2, GJC1, GK5, GLE1, GLIS3, GLRB, GLRX2, GLUD1, GLUL, GM2A, GNA13, GNAO1, GNAQ, GNB1, GNB4, GNB5, GNL3L, GNPTAB, GNPTG, GOLGA3, GOLGA4, GOLM2, GOLPH3, GPALPP1, GPAT4, GPATCH8, GPBP1, GPBP1L1, GPCPD1, GPD2, GPHN, GPM6A, GPM6B, GPN2, GPR137C, GPRC5B, GPSM1, GPT2, GRAMD2B, GRAMD4, GREB1, GRIA1, GRIA3, GRID1, GRIK2, GRIN2B, GRIP1, GRK3, GRM3, GRM5, GRM7, GSDMB, GSN, GSPT1, GTF2H1, GTF2I, GTPBP6, H2AC6, H2AZ2, H2BC6, H6PD, HABP4, HACD3, HACL1, HAGH, HAPSTR1, HARS1, HBP1, HCN1, HDAC4, HDAC5, HECTD4, HELZ, HERC1, HERC2, HERC4, HERPUD1, HGSNAT, HIF1A, HIF3A, HIP1R, HIPK3, HIVEP2, HLA-DQA1, HLA-DQB1, HLA-DRB1, HLTF, HMGB1, HNRNPA3, HNRNPC, HNRNPD, HNRNPH1, HNRNPL, HNRNPLL, HNRNPM, HP1BP3, HPN, HPRT1, HS3ST4, HSD3B7, HSF2, HSP90AA1, HSP90AB1, HSPA12A, HSPA4L, HTR2C, HTR3B, HTT, HYCC2, IBTK, ICA1L, ICMT, IFIT5, IFNAR1, IFT172, IGF1R, IGF2R, IGFBP5, IL17RA, IL17RB, IL17RD, IL1RAPL1, IL3RA, ILKAP, IMMP2L, ING5, INSR, INTS10, INTS15, INTS8, IP6K1, IP6K2, IPO5, IQCJ-SCHIP1, IQCK, IQGAP1, IQSEC1, IRF7, IRS2, IST1, ITCH, ITFG1, ITGB1BP1, ITIH5, ITPA, ITPKB, IVD, JAK1, JAKMIP2, JAM3, JARID2, JAZF1, JMJD1C, JPT1, KALRN, KANSL1, KANSL1L, KANSL3, KAT6B, KAT7, KAT8, KATNAL1, KATNBL1, KAZN, KBTBD11, KBTBD6, KCNAB1, KCNC2, KCND2, KCND3, KCNH1, KCNH7, KCNIP4, KCNMA1, KCNN3, KCNQ2, KCNQ3, KCNQ5, KCTD16, KCTD8, KDM2A, KDM6A, KHDC1, KHDRBS1, KHDRBS2, KHDRBS3, KIAA0232, KIAA0753, KIAA1958, KIF13A, KIF1A, KIF1B, KIF1C, KIF26B, KIF3C, KIF5A, KIF5C, KIN, KIRREL3, KLC1, KLC2, KLC4, KLHDC1, KLHDC4, KLHL2, KLHL21, KLHL22, KLHL23, KLHL24, KLHL27, KLHL32, KMT2C, KMT2E, KMT5B, KNDC1, KPNA1, KPNA5, KRABD2, L3MBTL2, LARGE1, LARP1, LARS1, LATS1, LCMT1, LCOR, LDB2, LDLRAD4, LHFPL6, LIFR, LIG1, LIMCH1, LIMD1, LINC02210-CRHR1, LLPH, LMBR1, LMBRD1, LMO7, LMTK1, LMTK2, LONP1, LONP2, LONRF2, LPGAT1, LPP, LRCH3, LRIG2, LRP1B, LRP2BP, LRP4, LRPPRC, LRRC28, LRRC37A3, LRRC37B, LRRC4C, LRRC7, LRRFIP2, LRRIQ4, LRRN2, LRRTM4, LSAMP, LSM14A, LSS, LTBP3, LUC7L, LUC7L3, LYPD5, LYST, LZIC, MACF1, MACO1, MACROD1, MACROD2, MADD, MAG, MAGI1, MAGI2, MALT1, MAML2, MAN1C1, MAN2A1, MAP1B, MAP2, MAP2K2, MAP3K2, MAP3K20, MAP3K5, MAP4K3, MAP4K4, MAP4K5, MAP7, MAPK1, MAPK10, MAPK14, MAPK1IP1L, MAPK8, MAPK8IP3, MAPKAPK5, MAPKBP1, MAPT, MARCHF1, MARK3, MAST3, MAVS, MBD3, MBD5, MBNL2, MBP, MCF2L, MCM3AP, MCPH1, MCUR1, MDGA1, MDGA2, MDM2, MDM4, MDN1, MEAF6, MED13, MED13L, MED15, MEF2A, MEF2C, METTL16, METTL6, METTL8, MFN1, MFSD11, MGAT3, MGAT4A, MIA2, MICAL3, MICU1, MICU2, MIER1, MINDY3, MINPP1, MKLN1, MKNK1, MLH1, MLH3, MLLT10, MLXIPL, MMP17, MNAT1, MOBP, MON2, MORF4L1, MOSMO, MPHOSPH9, MPPE1, MPV17, MRAS, MRE11, MREG, MRI1, MROH1, MRPS16, MRPS30, MRTFA, MRTFB, MSI2, MSRA, MTCH1, MTCH2, MTCL2, MTFMT, MTHFD1, MTMR10, MTMR12, MTMR2, MTMR3, MTMR7, MTSS1, MTUS1, MTX2, MUC20, MVD, MYCBP2, MYH10, MYO3A, MYO5A, MYO6, MYO9A, MYOT, MYT1L, MZF1, N4BP2L2, NAA25, NACC2, NAE1, NALF1, NAP1L1, NAP1L4, NAPB, NAPEPLD, NARF, NAV1, NAV2, NAV3, NAXD, NBAS, NCAM1, NCAM2, NCBP1, NCBP3, NCKAP1, NCOA1, NCOA6, NCOR2, NDE1, NDFIP1, NDRG1, NDRG2, NDRG4, NDUFAF5, NDUFB1, NDUFS7, NDUFV3, NEBL, NECAB1, NECAP2, NEGR1, NELL2, NEMF, NEO1, NETO1, NFASC, NFAT5, NFATC2IP, NFATC3, NFE2L2, NFIA, NFIB, NFIC, NFILZ, NFIX, NFX1, NGLY1, NHSL1, NIN, NIPA1, NIPBL, NKAIN2, NKTR, NLGN1, NLK, NME5, NOL4L, NOL9, NOS1, NOTCH4, NOVA1, NOVA2, NPAS1, NPAS3, NPEPPS, NPIPB4, NPL, NPLOC4, NPM1, NPM2, NPRL3, NPTN, NQO2, NR2C1, NR3C2, NRF1, NRG3, NRXN1, NRXN3, NSD1, NSD3, NSL1, NSMCE4A, NT5C2, NTM, NTRK2, NUCB2, NUCKS1, NUDCD3, NUDT10, NUMB, NUP133, NUP210L, NXPE3, OCIAD1, OGA, OLA1, OLFM3, OPCML, OPHN1, ORC3, OSBP2, OSBPL11, OSBPL1A, OSBPL2, OSBPL8, OSBPL9, OSTF1, OTUD4, OTUD7A, OXR1, P2RX7, PAAF1, PADI2, PAFAH1B1, PAFAH1B2, PAIP2, PAK1, PAK2, PALLD, PAN3, PANK2, PAXBP1, PBX1, PCBP2, PCBP3, PCDH7, PCDH9, PCF11, PCM1, PCMTD1, PCNP, PCNX1, PCNX2, PCYT1B, PDE1A, PDE1C, PDE4B, PDE4D, PDE4DIP, PDE5A, PDE8A, PDGFRB, PDP2, PDPR, PDS5A, PDS5B, PDXDC1, PDXK, PDZD2, PDZRN3, PEAK1, PECR, PEX11B, PEX26, PEX5L, PFKFB3, PFKP, PGBD4, PGS1, PHACTR1, PHACTR3, PHACTR4, PHC2, PHC3, PHF14, PHLDB1, PHLPP1, PHTF1, PHTF2, PHYHD1, PHYHIPL, PI4KA, PIAS1, PIAS4, PICALM, PIK3C2B, PIK3CA, PIK3CB, PIK3R1, PILRB, PIP4K2A, PIP5K1A, PITPNC1, PKD1, PKD2, PKN2, PKNOX1, PKP4, PLA2G4C, PLAAT3, PLAC9, PLCB1, PLCL1, PLCXD1, PLD3, PLEC, PLEKHA1, PLEKHA5, PLEKHB1, PLEKHH1, PLLP, PLPP1, PLXDC2, PLXNA4, PM20D1, PNISR, POFUT2, POGZ, POLDIP3, POLE2, POLR2F, POLR3E, POM121, POM121C, POMZP3, POU2F1, POU6F1, PPA2, PPFIBP1, PPHLN1, PPIL2, PPIL6, PPM1E, PPM1K, PPM1L, PPP1CB, PPP1R12C, PPP1R16B, PPP1R9A, PPP2R2A, PPP2R2B, PPP2R2C, PPP2R3B, PPP2R5C, PPP3CA, PPP3CB, PPP4C, PPP4R2, PPP5C, PPP6R2, PPP6R3, PRDM16, PRELP, PREPL, PRICKLE2, PRKCA, PRKCB, PRKCE, PRKCI, PRKCSH, PRKCZ, PRKD1, PRKRA, PRKRIP1, PRPF3, PRPF39, PRPSAP1, PRR14L, PRRC2B, PRRC2C, PRTFDC1, PRUNE2, PSD2, PSD3, PSEN1, PSMD11, PSMD13, PSMD4, PSME3IP1, PSME4, PSMG4, PSPC1, PSPH, PTAR1, PTBP2, PTDSS2, PTGES3, PTK2, PTP4A2, PTPN11, PTPN18, PTPN9, PTPRA, PTPRD, PTPRG, PTPRJ, PTPRK, PTPRN2, PTPRZ1, PUM1, PUM2, PURG, PUS7L, PWWP2A, PWWP3A, PXK, PYGB, QDPR, QKI, QRICH2, QTRT1, R3HDM1, R3HDM2, RAB10, RAB11FIP3, RAB1A, RAB3GAP1, RAB40B, RAB40C, RAB5A, RAB6A, RABEP1, RABGAP1L, RABL2A, RABL2B, RABL6, RAD52, RAD9A, RALGAPA1, RALYL, RAMP1, RANBP3L, RANGAP1, RAP1B, RAPGEF1, RAPGEF2, RAPGEF3, RAPGEF4, RAPGEF5, RAPGEFL1, RAPH1, RARS2, RASA1, RASA2, RASAL2, RASGEF1A, RASGEF1B, RB1CC1, RBBP4, RBFOX1, RBFOX2, RBFOX3, RBL2, RBM14-RBM4, RBM26, RBM39, RBM4, RBM41, RBM48, RBM5, RBM6, RBPJ, RBX1, RC3H1, RC3H2, RCC1, RCC2, RCL1, RCN2, RCOR3, RDH13, REEP2, REPS1, RERE, RESF1, REV1, REXO1, RFTN2, RFX3, RFX7, RGL1, RGPD8, RGS12, RGS20, RGS7, RHBDL2, RHBDL3, RHEB, RHOA, RHOQ, RHOT1, RIMS2, RIPOR1, RIPOR2, RLF, RMND5B, RNF10, RNF115, RNF130, RNF149, RNF168, RNF170, RNF19A, RNF207, RNF220, RNF34, RNF41, RNFT2, ROBO2, ROCK1, ROCK2, RORA, RPAP2, RPE, RPH3A, RPL23A, RPL27, RPL28, RPL37, RPRD1A, RPRD2, RPS29, RPS3, RPS6KA2, RPS6KA5, RPS6KB1, RPS6KC1, RRP7A, RSBN1L, RSPH3, RSRC2, RTL6, RTN1, RTN3, RTN4, RUFY2, RUFY3, RYR2, RYR3, S100PBP, SAMD12, SAMD8, SANBR, SASH1, SATB2, SBF2, SCAF8, SCAMP5, SCARB1, SCD5, SCIMP, SCN1A, SCO1, SDCCAG8, SEC11C, SEC14L1, SEC14L5, SEC61A2, SEC63, SELENOO, SELENOW, SEMA4B, SEMA4D, SENP2, SENP5, SENP6, SEPTIN2, SEPTIN7, SERHL2, SERINC3, SERINC5, SERPINI1, SESTD1, SETD2, SETD3, SETD5, SFI1, SFMBT2, SFT2D2, SFXN5, SGK1, SGMS2, SGSM1, SH2B1, SH3BGRL2, SH3BP2, SH3GL2, SH3GL3, SH3PXD2A, SHANK2, SHANK3, SHISA9, SHTN1, SIK3, SIN3B, SIPA1L1, SIRAL2, SIRT2, SKI, SKP1, SLC12A6, SLC15A4, SLC16A4, SLC19A3, SLC1A2, SLC20A2, SLC22A23, SLC24A2, SLC25A11, SLC25A12, SLC25A16, SLC25A27, SLC25A3, SLC25A53, SLC26A3, SLC27A1, SLC29A2, SLC35F1, SLC35F3, SLC39A10, SLC39A13, SLC44A1, SLC4A10, SLC4A7, SLC4A8, SLC5A11, SLC60A2, SLC7A11, SLC7A8, SLC8A1, SLC9A6, SLCO1A2, SLCO3A1, SLF2, SLK, SMAD9, SMAP2, SMARCD2, SMIM14, SMN2, SMYD3, SMYD5, SNAP91, SNAPC3, SNED1, SNRNP48, SNRPD1, SNRPN, SNTG1, SNX1, SNX14, SNX19, SNX21, SNX29, SNX6, SORBS1, SORBS2, SORL1, SORT1, SOS1, SOX2, SPAG9, SPARCL1, SPATA7, SPDYE1, SPDYE3, SPDYE6, SPECC1, SPEN, SPG11, SPG7, SPIN1, SPIRE1, SPOCK1, SPOCK3, SPPL2A, SPPL3, SPTAN1, SPTB, SPTBN1, SPTBN2, SPTBN4, SRCIN1, SREBF1, SRGAP3, SRP54, SRP9, SRPK1, SRPK2, SRRM4, SS18L1, SSBP2, SSH2, ST13, ST18, ST3GAL1, ST3GAL2, ST3GAL5, ST6GAL2, ST6GALNAC5, ST8SIA5, STAG1, STAG3, STAM2, STARD7, STARD9, STAT3, STK11, STK25, STK32A, STK38, STK4, STOX1, STOX2, STRN3, STRN4, STX12, STX2, STX6, STXBP1, STXBP3, STXBP5, STXBP5L, SUCLG2, SULT1A1, SUMF2, SUN1, SUPT6H, SV2B, SVIL, SYMPK, SYN2, SYNDIG1, SYNE1, SYNJ2, SYT1, SYT11, SYT7, TAB2, TACC1, TAF1, TAF13, TAF15, TAFA1, TAFA2, TAMM41, TANK, TAOK1, TAPBP, TARS3, TASOR, TATDN1, TATDN3, TAX1BP1, TBC1D1, TBC1D12, TBC1D13, TBC1D5, TBCD, TBK1, TBL1XR1, TCF12, TCF4, TCFL5, TCP11L1, TDRD3, TECPR2, TEFM, TENM2, TENT2, TFAP2E, TFCP2, TFDP2, TFE3, TGOLN2, THBS3, THOC5, THRB, THUMPD3, TIAL1, TIAM2, TIMM29, TIMM50, TIMP2, TIRAP, TJP1, TLK1, TLK2, TMCC1, TMED4, TMEM108, TMEM132B, TMEM144, TMEM165, TMEM178B, TMEM230, TMEM235, TMEM242, TMEM268, TMEM41B, TMEM44, TMEM63A, TMEM65, TMF1, TMOD1, TMOD3, TMTC2, TNFRSF10B, TNK2, TNPO1, TNRC18, TNRC6A, TNRC6B, TNRC6C, TOB2, TOM1L2, TOP2B, TOP3A, TOP6BL, TOR1AIP2, TOX, TPCN1, TPD52L2, TPGS2, TPM4, TPPP, TPRN, TPTEP2-CSNK1E, TRAF3IP2, TRAPPC10, TRAPPC11, TRAPPC3, TRAPPC5, TRAPPC6B, TRAPPC8, TRAPPC9, TRIM13, TRIM33, TRIM37, TRIM44, TRIM56, TRIM8, TRIO, TRIP4, TRMT9B, TRNAU1AP, TRPC1, TRPM7, TRPS1, TSC1, TSC22D1, TSEN15, TSLIG1, TSLIG3C, TSPAN14, TSPAN5, TTBK2, TTC1, TTC19, TTC3, TTC5, TTLL11, TTLL3, TTYH1, TULP3, TULP4, TUSC3, TUT4, TXNRD1, UBA1, UBA6, UBAP1, UBAP1L, UBAP2, UBE2B, UBE2D2, UBE2D3, UBE2E2, UBE2E3, UBE2H, UBE2K, UBE2R2, UBE3A, UBE3C, UBE4B, UBN2, UBP1, UBQLN1, UBR1, UBR2, UBR3, UBR5, UBXN4, UCHL1, UCKL1, UGCG, UGT8, ULK1, ULK2, UNC13A, UNC5A, UNC5C, UNC5D, UNC79, UNK, UPF3A, UPP1, UQCC1, UQCRC2, USO1, USP15, USP22, USP25, USP33, USP34, USP45, USP47, USP48, USP54, USP9Y, UTP6, UTY, UVSSA, VAMP4, VASH1, VEZF1, VHL, VOPP1, VPS13C, VPS29, VPS35L, VPS36, VPS53, VPS54, VPS9D1, VSNL1, VTI1A, VWA2, WAC, WAPL, WASF2, WASHC2A, WASHC2C, WBP2, WDFY2, WDFY3, WDPCP, WDR12, WDR17, WDR20, WDR33, WDR4, WDR59, WDR6, WDR82, WDSUB1, WFS1, WIPF2, WNK1, WNK2, WSB1, WSCD1, WWOX, XIAP, XKR6, XPA, XPNPEP3, XPO1, XPO7, XRN2, YAE1, YAF2, YEATS2, YIPF4, YJU2B, YLPM1, YPEL1, YPEL2, YTHDF3, YWHAE, YWHAZ, YY1AP1, ZBTB1, ZBTB16, ZBTB25, ZBTB35, ZBTB4, ZBTB41, ZC3H14, ZCCHC24, ZCCHC7, ZDHHC11B, ZDHHC14, ZDHHC17, ZDHHC18, ZDHHC20, ZDHHC9, ZEB2, ZER1, ZFAND3, ZFHX4, ZFP36L1, ZFP90, ZFPM1, ZFR, ZFR2, ZFX, ZFYVE16, ZFYVE26, ZFYVE28, ZKSCAN1, ZMYM2, ZMYM4, ZMYND11, ZMYND8, ZNF100, ZNF107, ZNF133, ZNF136, ZNF138, ZNF169, ZNF248, ZNF251, ZNF254, ZNF283, ZNF292, ZNF318, ZNF337, ZNF346, ZNF362, ZNF382, ZNF383, ZNF385B, ZNF431, ZNF432, ZNF44, ZNF451, ZNF483, ZNF486, ZNF493, ZNF506, ZNF512, ZNF518A, ZNF528, ZNF529, ZNF532, ZNF546, ZNF555, ZNF557, ZNF562, ZNF573, ZNF586, ZNF592, ZNF609, ZNF621, ZNF638, ZNF644, ZNF652, ZNF680, ZNF69, ZNF70, ZNF701, ZNF708, ZNF710, ZNF714, ZNF717, ZNF718, ZNF721, ZNF736, ZNF780B, ZNF785, ZNF790, ZNF814, ZNF83, ZNF84, ZNF846, ZNF852, ZNF875, ZNF891, ZNF91, ZNG1E, ZNG1F, ZRANB1, ZSWIM6
Column: ALZ-21-e70452-s002.xlsx-Table_S5-Unnamed_6

Paper: PMC12238832 (part 3 of 11)
